Paper: PMC8692584
Gene lists read by software from the paper's tables and supplementary files (Rummagene). Names were converted to human gene symbols, whatever the organism studied; row order is not kept.

Column: fimmu-12-769167.nxml--Gene
Caption: the literature on USPs and OTUs family members in the context of IBD ( **Table 2**)  Role of DUBs in inflammatory bowel diseaseCYLDUSP8USP9XUSP16USP22USP38A20OTUD5
Genes (8): CYLD OTUD5 TNFAIP3 USP16 USP22 USP38 USP8 USP9X
